Source: Rummagene, which extracts columns of genes from supplementary tables. Genes are given as human symbols even where the study used another organism, and not in the table's order.

Genes (18): TRARG1 COL10A1 DEFB132 S100A7 SERPINA6 GPD1 CSN1S1 ADIPOQ CLEC3A PYDC1 CYP2A7 CYP2A6 CIDEC DLK1 TFF1 PLIN1 LEP EGFL6
Column: IJE2022-6577942.nxml--Id; IJE2022-6577942.nxml--Symbol
Caption: (Figure 4). lncRNAs and nearby mRNAs in the DElncRNA-nearby DEmRNA pairs are displayed in **Table 4**  DElncRNAs-nearby DEmRNA pairsStartAC007240.1WT1LIPEFOXO1FXYD1LGI4PITX1PGM5G0S2HSD11B1SLC6A9HOXB3CROCC2TRHDEVLDLRPDZRN3IGF2SOX11ALDH1L1ZNF652GALNT7HOXC10MTURNCPMCKAP4RHOXF1FAM174BMT1XRNF213NACC1FOXJ1RNF157AC093155.3MAP2K6ZNF730ZNF726IGF1R

Genes (35): ZNF652 IGF1R MAP2K6 CKAP4 TRHDE SLC6A9 G0S2 PDZRN3 HOXB3 HSD11B1 ALDH1L1 PITX1 IGF2 HOXC10 PGM5 MTURN FOXO1 LIPE CPM LGI4 NACC1 GALNT7 RHOXF1 FXYD1 FOXJ1 MT1X RNF157 RNF213 ZNF730 VLDLR SOX11 ZNF726 FAM174B CROCC2 WT1
Column: IJE2022-6577942.nxml--Unnamed_4

Paper: PMC9184229
